Gene lists read by software from the paper's tables and supplementary files (Rummagene). Names were converted to human gene symbols, whatever the organism studied; row order is not kept.

Genes (28): COCH, CTSA, F5, F7, F8, F9, FGG, GALNS, GBA1, GLA, HEXA, IDUA, IL2RG, ITGB2, ITGB3, LDLR, NDP, NPC1, PLG, PROC, PSEN1, SERPINA1, SERPINA7, SERPINC1, SGSH, STS, TPP1, VWF
Column: 41598_2017_9173_MOESM3_ESM.xls-Positivos-Gene
Caption: Dataset 2

Paper: PMC5562741
